Paper: PMC8346121
Gene lists read by software from the paper's tables and supplementary files (Rummagene). Names were converted to human gene symbols, whatever the organism studied; row order is not kept.

Column: ijms-22-07779.nxml--Complex
Caption: hydrolysis [26], and (8) cytochrome oxidase assembly (OXA) complex inserts/imports some MIM proteins [27] (**Table 1**)  Components of the Mitochondrial protein import complexes in different organismsSAM/TOBTOMMIMMIASmall TimsTIM23PAMTIM22OXA
Genes (6): PRPF6, TIMM22, MTSS1, TIMM23, MIA, PAM
